Paper: PMC12169036
Source: Rummagene, which extracts columns of genes from supplementary tables. Genes are given as human symbols even where the study used another organism, and not in the table's order.

Column: KGMI_17_2517821.nxml-Table_2-Genes_name
Genes (9): ACSL4, FTL, GAPDH, GCLC, HMOX1, IL6, KEAP1, LPCAT3, TFRC
